Gene lists read by software from the paper's tables and supplementary files (Rummagene). Names were converted to human gene symbols, whatever the organism studied; row order is not kept.

Genes (71): ZNF557, DCLRE1A, TIGD6, AMMECR1, ITGB3, GBGT1, ACOT1, MST1, PSMB5, PLEKHF1, CTCF, PRPS1, DLGAP5, FAHD1, HDAC4, CTSE, NAPA, BPGM, ATP1B1, PPP1R8, APOM, GPR137B, IFRD2, BNIP3L, MCM5, CCDC47, AP2A1, GUK1, APEH, WRN, MARCHF8, BCL11B, E2F2, EMC4, CENPO, YWHAG, MYBL2, DCAF12, SLC25A39, PES1, ADIPOR1, CD40, NAP1L5, PFDN6, NSD2, EIF5A2, WSB2, CLDN5, CD99, C4B, SLC25A15, WDR89, PAIP1, NUTF2, NGRN, CMTM5, BCL2L11, HMGXB4, GSTT1, ATP1A1, TIMP3, TMPRSS9, SLC25A37, ACOT2, PIGC, ARHGAP19, CD2AP, BMP2K, EIF3J, DCUN1D1, LHFPL2
Column: oncotarget-09-19014.nxml--Genes
Caption: of genes under-expressed by BM resident cells potentially targeted by miR-221, shown in Table **3**  Genes potentially targeted by miR-221 and under-expressed in BM resident cells from children with NB, as compared with healthy childrenACOT1ACOT2ADIPOR1AMMECR1AP2A1APEHAPOMARHGAP19ATP1A1ATP1B1BCL11BBCL2L11BMP2KBNIP3LBPGMC18orf56C4BCCDC47CD2APCD40CD99CENPOCLDN5CMTM5CTCFCTSEDCLRE1ADCUN1D1DLG7E2F2EIF3S1EIF5A2FAHD1GBGT1GPR137BGSTT1GUK1HDAC4HMG2L1IFRD2ITGB3LHFPL2MARCH8MCM5MST1MYBL2NAP1L5NAPANGRNNUTF2PAIP1PES1PFDN6PIGCPLEKHF1PPP1R8PRPS1PSMB5QARSSIGLECP3SLC25A15SLC25A37SLC25A39TIGD6TIMP3TMEM85TMPRSS9WDR40AWDR89WHSC1WRNWSB2YWHAGZNF557

Paper: PMC5922374
